Paper: PMC8747302
Gene lists read by software from the paper's tables and supplementary files (Rummagene). Names were converted to human gene symbols, whatever the organism studied; row order is not kept.

Column: nutrients-14-00227.nxml--Gene
Caption: genes was calculated by the method of 2-ΔΔCt. The primer sequences are presented in **Table 1**  Primer sequences used in this studyTNF-αIL-1βIL-6IL-10COX-2ZO-1OccludinClaudin-1MUC-1GAPDH
Genes (6): GAPDH, IL10, IL6, MUC1, PTGS2, TJP1
